Paper: PMC8760734
Source: Rummagene, which extracts columns of genes from supplementary tables. Genes are given as human symbols even where the study used another organism, and not in the table's order.

Column: 12935_2022_2449_MOESM1_ESM.docx-0-Gene_name
Caption: Japan with a Bio-Rad CFX96 system. The primers sequences were shown in Additional file **1**  Additional file 1. Supplementary information
Genes (8): KLF11, KLF8, KLF15, KLF4, KLF9, GAPDH, KLF2, KLF6

Column: 12935_2022_2449_MOESM1_ESM.docx-2-KLF2
Caption: Japan with a Bio-Rad CFX96 system. The primers sequences were shown in Additional file **1**  Additional file 1. Supplementary information
Genes (14): KLF6, KLF7, KLF3, KLF9, KLF8, KLF12, KLF16, KLF15, KLF4, KLF11, KLF2, KLF13, KLF5, KLF10

Column: 12935_2022_2449_MOESM1_ESM.docx-3-Gene
Caption: Japan with a Bio-Rad CFX96 system. The primers sequences were shown in Additional file **1**  Additional file 1. Supplementary information
Genes (7): KLF11, KLF6, KLF15, KLF9, KLF4, KLF2, KLF8
